Paper: PMC6340501
Source: Rummagene, which extracts columns of genes from supplementary tables. Genes are given as human symbols even where the study used another organism, and not in the table's order.

Column: cmar-11-877.nxml--Symbol
Caption: characteristics and ranked in the top 30, suggesting that they may be hub genes (**Table 4**)  Topological features for each protein in PPI networkCCNB1CDK1GNG4UBE2CGNGT1KIF4APF4GNG13
Genes (20): BUB1, CCNB1, CCNE1, CDC6, CDK1, CLDN8, CXCR1, E2F2, GNG13, GNG4, GNGT1, IL6, INS, KIF4A, PF4, RD3L, SFN, TH, UBE2C, VGLL1

Column: cmar-11-877.nxml--Gene
Caption: characteristics and ranked in the top 30, suggesting that they may be hub genes (**Table 4**)  Topological features for each protein in PPI networkCCNB1CDK1GNG4UBE2CGNGT1KIF4APF4GNG13
Genes (30): AURKB, BIRC5, BUB1, BUB1B, CCNB1, CCNB2, CDC20, CDC45, CDCA8, CDK1, CENPA, CXCR1, DLGAP5, GCGR, GNG13, GNG4, GNGT1, KIF20A, KIF23, KIF2C, KIF4A, NCAPG, NDC80, NPSR1, PBK, PF4, PMCH, TTK, UBE2C, XCR1

Column: cmar-11-877.nxml--Gene_1; cmar-11-877.nxml--Gene_3
Caption: characteristics and ranked in the top 30, suggesting that they may be hub genes (**Table 4**)  Topological features for each protein in PPI networkCCNB1CDK1GNG4UBE2CGNGT1KIF4APF4GNG13
Genes (30): CCL20, CCNB1, CDK1, CHRM2, CXCR1, E2F1, EGF, ESR1, GNA14, GNAO1, GNAZ, GNG13, GNG4, GNGT1, HTR1B, HTR1D, IL6, INS, KIF4A, LEP, NGF, NGFR, PF4, PMCH, PPBP, PTHLH, SH3GL2, SYT9, TERT, UBE2C

Column: cmar-11-877.nxml--Gene_2
Caption: characteristics and ranked in the top 30, suggesting that they may be hub genes (**Table 4**)  Topological features for each protein in PPI networkCCNB1CDK1GNG4UBE2CGNGT1KIF4APF4GNG13
Genes (30): ACAN, CAMK2B, CCL20, CCNB1, CDK1, CHRM2, CHRNA1, CYP19A1, E2F1, EGF, ESR1, FOSB, GNAO1, GNG13, GNG4, GNGT1, IL6, INS, KIF4A, LPL, MMP1, NGF, NGFR, NOS1, PF4, PTHLH, RHO, SH3GL2, TH, UBE2C

Column: cmar-11-877.nxml--Overlapped
Caption: characteristics and ranked in the top 30, suggesting that they may be hub genes (**Table 4**)  Topological features for each protein in PPI networkCCNB1CDK1GNG4UBE2CGNGT1KIF4APF4GNG13
Genes (8): CCNB1, CDK1, GNG13, GNG4, GNGT1, KIF4A, PF4, UBE2C
